Source: Rummagene, which extracts columns of genes from supplementary tables. Genes are given as human symbols even where the study used another organism, and not in the table's order.

Genes (1969): DRG2, CYP17A1, GRM5, LCN2, NMUR1, DIO3, CNR1, TIMP3, HRH3, SMAD3, CTPS2, SERPINA1, PPP1R3B, PDYN, ABCB7, MGP, HMOX1, RNF19A, HTR2B, CUL7, NPY, SI, SFN, RASSF7, NUDT3, PTPRN, EXD3, WEE1, ALDH2, PROKR2, SIN3A, PRKAB1, NECAB3, KDM1A, SF3B2, SPEG, SERPINC1, PRKN, FDXR, BOLL, UCP1, COQ10B, ACKR1, IL1RAPL1, GSR, MERTK, RASD1, CSNK1D, ADCYAP1, GAPVD1, RASGRF1, URGCP, TMX2, MYOC, CREBBP, MED9, GJA1, PHB2, HCRTR2, RFT1, CAMK1G, AMH, STAG2, RNF10, ACYP2, IFNAR1, PROKR1, HPGDS, ACADS, HAPLN1, CCL11, CACUL1, LOXL3, UBQLN2, SYCP2, CDH11, PRKCB, HNRNPD, GCK, TPH2, TARDBP, PER3, PML, TINF2, RIPOR2, MATR3, SMCR8, GLUL, KMT2A, NR1D1, SKP2, LRWD1, POPDC1, KCND2, MAP3K13, MCL1, AKT3, NCK2, IGFBP2, ITGB1, ZNF207, PDK1, GNAQ, NXPH1, TRNT1, CIRBP, ALDOA, GSK3B, PSMC6, IFNB1, LOC124902694, HRAS, GAST, KCNQ3, APC, ALAS1, PRKAG3, OPN5, HTT, IL1RN, SREBF1, VAMP3, TUBB, CRHR1, EIF3F, DPP4, NBPF14, SSX2IP, RELA, PLAU, FGF2, MMP1, PEMT, SLC34A3, MAFK, TOP1, EP300, CHRNA4, CSF1, MIA3, TTF2, FAT1, PLIN1, CSNK1G2, DISP1, PFAS, PTMA, SIK3, GNAS, GTF2IRD1, TVP23B, GJC1, PGA3, PSME4, LIPE, CTPS1, KCTD8, ADA, BRMS1, NBL1, BRCA2, IGF1R, PPAT, NMNAT1, ADORA1, MTTP, MTREX, IGFBP7, ATF2, ATM, TAP2, MAPK9, NCOA2, YWHAQ, RACK1, VEGFA, ATXN2, CTNNB1, CACNA1G, ADIPOR2, LMOD1, PEBP1, MON2, HIF1AN, SGSM3, F8A1, PER2, IFNAR2, MARF1, GNRH1, CCNB1, GRK4, RNPC3, SLC2A2, PEX14, HLA-G, PCSK9, GPI, ZCCHC2, KIF15, OPRD1, CHML, KPNB1, IL2RA, HECTD1, IL18R1, HCRT, GRP, NAP1L4, PTPRN2, NRIP1, GATA4, CYP8B1, PTPRD, TH, UCHL5, HNRNPA0, NFASC, CSTA, VCAM1, HSPA1A, DST, NOS3, CYP27C1, MMP2, DNAJC16, TRIM46, PROK1, FOXO1, FGFR2, EPB41, ID2, F5, MT3, EPHB2, FBP1, AKAP9, BOK, FGF8, ARHGAP15, LATS1, CYP11B1, PF4, YY1, NGFR, HTR3A, DDX5, CYP2A6, SIM1, NCOA7, ADRA2B, TAB2, CREB3L3, SNCA, TOX3, TXNIP, MPDZ, BCL2, AVPR1A, BCL2L1, SCGB1A1, PPBP, BRWD1, BLTP3A, CYP3A4, COPA, MMP8, GATD3, IMMT, ZNG1B, BCL2L11, CYP51A1, KCNJ12, VIP, RFTN2, HNRNPR, GPM6B, BRS3, MIDEAS, AHR, LAPTM4A, TNFRSF1B, MT1A, SLC1A4, SEMA4A, DDAH1, HCRTR1, CACNA1C, PTGER3, CGA, NEDD4L, UBAP2L, SFTPB, NMD3, CDKN1B, MYLK, CHRNB2, COL9A1, CASR, REN, CD63, ESRRB, ANXA6, BCKDK, PRKCA, QTMAN, FBXO5, ZNF44, TIPIN, DEFB1, RHBDD1, NFKBIA, ERI1, PPP2R5A, NR1I3, HSP90AA1, NAGLU, PDE4D, CFAP65, HLA-DQB1, TBX5, IPO4, SLC25A26, TXK, EPS15, CDH13, LMAN1, INHBB, NFE2, SNAPIN, ATG14, TRIM24, CDKL5, TRAF2, RBM14-RBM4, FBP2, GLI1, SGCB, MOG, OTX1, SACK1H, UTS2, HNF1A, TIE1, ASAP3, DENND2D, GDNF, LSM4, BACE1, LTF, MADD, CD180, BMAL2, VWF, PBK, UMOD, PSME2, BTBD9, EPO, USP32, RPS6, BICC1, PDIA6, PPP2R5D, SLC6A2, RUNX2, TRIP13, SLFN12L, PRKAA1, PTGS2, F3, CSNK1G3, IFNA1, GTF2H4, BMP2, CPE, POU1F1, ACACB, CCNE1, ANXA1, RGS8, CMIP, MAPK14, CHEK1, ETS1, H2AC6, NALCN, APOE, ST3GAL3, NAP1L1, HSPG2, AGTR1, FKBP1B, TAC1, IRS1, CAMK2A, CEBPA, CHRNA2, TCF7L2, CDK4, CACNA1I, RORA, EHMT2, PCDHB10, HTR2A, HCK, OR10R2, YTHDF2, SPCS3, CEBPG, GUSB, PSME3IP1, PI4KA, NALF1, REV1, KIF5A, BAG6, ELANE, ZDHHC16, SCT, WASHC4, PRKACA, SFPQ, EPC2, COPS2, RHOBTB3, FST, DLL1, THPO, NPR1, PIDD1, SNRPC, PKM, RBP4, UBE2I, IL4, CRIPTO, MAPK1, EYA1, CHKA, BAZ1B, FBXO34, ROBO2, SCN8A, GBA2, STX4, HBB, ADORA2B, TACR1, HARS1, BRD4, ART3, HIF1A, NCOA3, COL9A2, TIMP1, ITPR3, DYRK1B, SULT1A3, ADRA2C, SLC16A2, MYO15A, DOK7, PPARG, TRPV4, TANC2, FANCI, RASA4B, KAT8, MRPL58, ALG1, SELE, HSD11B1, NQO2, ADCY3, ELF3, HSPA8, CDH1, LBR, MEIS1, ECE1, ANG, CDON, POLR2J3, AKT2, LEMD2, RELB, ST3GAL4, GLT8D1, EGF, TRRAP, HEBP1, GRIN2A, PKN1, DYRK1A, GNAL, EXOSC5, DDHD2, SEM1, NTM, CSF2, HRH2, ZNF704, PAX4, MTA1, TXNDC2, NEFH, ATP5F1D, PPP3CA, COG2, MRGPRX1, KCNMA1, AQP3, BLK, WNT10A, SUCLA2, SST, ARL4A, ATRIP, CSF3, MYCBP2, KCNQ2, TSHB, VCP, NONO, GRIK1, CYP2C19, IL3, BDNF, SPTY2D1, RORB, NKX2-1, XBP1, MEF2A, DENND1A, CST3, LBX1, KCNJ6, ASB1, RFX4, IGFBP3, TBCD, CHAT, SP1, NFE2L2, ESR2, TRAPPC9, MTRF1L, CCAR2, INTS1, GGT1, ARID1A, BACC1, ZNF76, IL1R1, ATF4, B2M, SCAMP2, SYP, SUV39H2, CPS1, CLDN1, DDB2, ZBTB20, IFT54, RTRAF, TP53, UBQLN1, BLZF1, PSMB1, SMC1A, PSMC5, SLC39A12, PPP1CB, SENP1, RNASE3, CAMK2D, JUN, RORC, POF1B, MED1, NCOR2, INSR, RAC1, SLC24A3, CRY2, RBM4, PELI2, RGS20, NRARP, ARFGEF2, ZACN, KNG1, HSPD1, SFMBT1, IBSP, DICER1, BMPR1A, CYP1A1, POLI, FAM185A, POLR2E, RAD21, USP30, THRA, TNFRSF11B, ADGRB3, GPRASP1, PIGA, CACNA1B, KCNQ5, METTL3, IRS4, MMP3, ANGPTL2, CDK5, CALCA, PRKAG1, PBRM1, UNC5D, NR0B2, PROX1, ALDH6A1, MAOA, FOXL1, AMY1B, EEF1G, OSBP, PLCB4, SLC17A8, DHFR, MATK, CYP19A1, ITPR1, SLC39A6, HP, SIX3, FGF21, MYC, FBXL14, SRI, AMY1A, QRFP, NR6A1, UBE3A, BMP6, ADCY8, LSM12, PTGER1, ATXN3, CAT, VPS35, FOXN3, DIO2, AQP2, ISG15, PAFAH1B1, AADAC, GAD2, CCKBR, FKBP5, RHOD, SIRT6, CRELD1, RPL3, HSD11B2, FN1, PRMT1, CDH4, COMT, ZNF423, AMBP, IRF2BP2, TPTEP2-CSNK1E, ATF1, SSH3, APOB, NR3C1, GC, NR1H4, DYNC2H1, FAM241B, ADCY5, PTGR2, CTSB, SYNE2, PDE8B, PDE1B, PENK, DISC1, OPRK1, PPM1G, CCR2, YLPM1, PIK3R1, ARHGAP28, HPS1, GEMIN2, UNC45B, MTHFR, PINX1, SRD5A1, CALR, OPN4, ITM2C, ADCY1, FGF19, PLP1, MARCHF6, RANBP2, ROCK2, KLF9, TRPV5, HASPIN, GNB4, CXCL8, RAD23A, FERD3L, MAT2A, MYL5, PPP2R3C, NPY5R, LPL, PLK4, IGLON5, KCNJ14, CARM1, HNMT, ACE, NR4A1, NEIL1, EIF3B, USF1, GRIA3, IL18, HCAR2, CTSH, PACS1, SRC, BTNL2, MYRIP, ID1, COX7B, BCL2A1, SUV39H1, ENPP2, CLCN6, KCNJ3, GNL3, POLR2I, CIDEC, CENPO, EGR1, POLH, OPN3, FAS, SLC3A2, APOL6, CALB1, SCN1A, NASP, CX3CR1, AGRP, PPP1R21, EIF3A, NR1I2, UBA1, CUL4B, CDKN3, BATF3, G6PC1, MBL2, SACK1E, MLN, HRH1, ATP6V0B, GGT7, TMEM151A, KAT2B, PIWIL1, CIPC, KIF18A, PPP1CC, SPTSSB, SMC3, RBM14, AKT1, SDC4, FOS, VRK3, GPT, TRIM28, CACNA1S, LRRC59, ATP1A3, PDE2A, RPS3, TMEM33, MC2R, PURA, ITGA2, GRK1, PAX6, CRADD, RNF103, HERC2, EXOSC3, RASSF8, RHOA, PDE11A, ATP5MC3, HDAC10, PPM1L, RBX1, NAT2, RXRA, RABEP2, FBXL3, IL5, MAGEC2, CYP1B1, ARHGDIA, UBQLN4, INHBE, CCL4, EGFR, FHIT, NMBR, RAX, RIN1, CSNK1A1L, GFAP, PGA5, CCN2, CLSPN, BIRC5, GTPBP1, DRD4, SFTPC, PPP2R1B, HAMP, ARX, DHX30, TMEM14A, NOCT, KCNC2, ARR3, RRH, GLO1, CSNK2B, UCP3, PDE5A, HORMAD1, MT2A, RPS6KA5, PI4KB, ALPP, MANBA, PRSS2, BGLAP, COL1A1, ANKS1B, C3orf70, THBS1, PEAK1, ADH4, RECK, NPFF, TDO2, SLC18A3, CSN2, NDUFA9, SLK, ALPK1, NKX2-5, HAUS7, ID3, NPPA, S100A6, SFTPD, CXCL1, EMC7, SACK1D, HMGCR, RGR, EPAS1, KRIT1, ATP1A2, MESD, SDHA, MAMLD1, CD81, GFRAL, KLK3, PRKAG2, YWHAB, PSMD2, SACK1F, CRX, SNRPN, CHRNA9, FLNA, MAP7D1, NMB, DUSP8, RPL4, FADS1, F2, ITPK1, SCYL1, ACTB, ENO2, YWHAH, DMP1, NPY2R, PDE6B, SLC7A2, PDPK1, TKT, EVA1A, AR, CUL3, MAGED1, ODC1, CHD2, TGFB2, ADCYAP1R1, PTPA, CLOCK, FOSB, GATAD2B, OGG1, CASP8, MAP2K1, CSMD1, ITGB5, UBXN11, PPP2R5E, ICAM1, GNAI1, PANK2, NR5A2, BEST1, CIAO2B, TRIP12, NPHP1, DUSP1, NFATC2, TRIB2, GH1, RGSL1, PHACTR1, RGS12, GUCA2B, MKI67, SLC12A2, PAXIP1, FTL, ABHD5, ADRA2A, CTNS, NR1H2, HTR6, ANKRD12, SACK1A, DDIT3, PSMC2, IDH1, APOH, KDM2A, LGR4, SEC11C, HSD17B4, CCDC167, PRKDC, WAPL, CCK, APP, RAB10, CAMK2G, DDC, LCORL, KRAS, HUWE1, KCNJ4, INSL6, LPP, MPRIP, PTH2R, PRELID1, DLGAP1, GRIK2, RND3, TAF1, LIMK2, IRS2, ACTN1, ARNT, RBM39, NAP1L5, COMP, SRRD, NODAL, AGT, NCOA1, CLDND1, TFF2, ALDH5A1, EFEMP2, SLC6A9, BTC, JUND, MUS81, EBF1, NDN, VTA1, NR1D2, SLC6A4, OPN1LW, TMSB4X, SLC30A1, DOCK4, PPP2CB, HNRNPH1, MAP4K2, FBXW11, SF3A3, MMADHC, YIF1A, PYY, DISP3, ARGLU1, GBA1, APLNR, EHBP1L1, AKR1B1, CYP11B2, COP1, CCNA2, AP1B1, GHSR, NDUFS3, SEC13, PDK4, NRAS, SULF2, PIWIL2, WEE2, ST3GAL1, ADRB2, ABHD14B, RNF40, ANKIB1, IL7, TNPO1, SPP1, ABCC2, GALP, LRP3, KCNJ5, SIX2, SIX1, RYR3, NAALADL2, GNB3, ARMC10, PRODH, NOS1AP, CYP20A1, PRKCD, IL15, TF, SLC17A5, SIRT1, KCNJ1, ZPBP2, GNA11, PASD1, NPSR1, ELN, TACC3, RCE1, USP2, PTPN13, EIF1AD, OXT, MEN1, KMT5B, LTBR, STMN4, ADRA1A, CAMK1, CD36, PARP1, OGFR, ESPL1, LHCGR, IL2RB, PSPC1, CDC73, S100A1, ATF3, PRR14L, ABAT, JAK2, LIPC, BCL2L13, TRAT1, TM9SF1, BAZ1A, MPO, NOL4, ASXL3, TMEM11, TLN1, THRAP3, MRPL11, ABCG1, S100B, MACF1, HTR5A, GNB2, PLA2G7, THBD, CCR1, GRM1, TERT, DNAJC2, CAVIN3, KMT2D, VTN, CALM3, FSTL1, ADRB3, ADRB1, CYP2D6, KCNA2, ITGB3, SOX11, PRPF3, DIO1, SMN2, SERPINE1, TAC3, SLC25A17, CTNNA1, DDX52, BRINP1, CYP11A1, KCNV1, AIFM2, TMPO, NEUROD1, RS1, CCND1, ZNF460, BRMS1L, MAPK8, RNF2, NTRK1, VGF, PATJ, SPARC, GRK3, KLHL12, TCN1, FOXP3, SLC41A1, BHLHE41, PSMD1, ITLN1, NPL, P2RX6, FCGRT, HPRT1, APLN, DIRAS3, PPP1CA, CLASP1, IGF2R, CAD, PIK3CG, CREB3, OPHN1, NTF3, CLPX, SOS1, USP9X, PRKAR1B, KISS1, FNDC5, TSPO, FBXL13, IL6, CREB1, ADRA1B, HTR7, DOK5, CGB5, AVP, PRKAA2, SHH, USP34, AFP, LRPPRC, RCVRN, PEA15, CHEK2, DRD2, HMGN2, ECE2, PNOC, COPS8, NMUR2, TFEB, RARA, TELO2, HLA-DRB1, PSEN1, SLIT1, BTBD1, DCLK1, SULT1A1, OPCML, RAB3A, AQP5, TDRKH, PDIA3, ATP10B, CDK12, BTBD10, MMP9, ARHGEF5, IL2, HTR2C, HES1, INHBC, TXN, SLC18A2, CELF2, CYP2C8, XKR6, CLN5, MLIP, AANAT, MYOD1, POMC, DYNC1H1, SELP, TRPA1, SLC16A1, DUSP6, SLC5A2, PSMD11, CDK5R1, FGF23, PPP2CA, HIKESHI, CUL1, CYP7A1, NTRK2, TBXT, PSME1, CD79A, GCKR, PEPC, CLU, SNAI1, GRIN2B, PTH, CCNK, LPA, ADORA2A, GALNS, TRPV6, SULT2A1, PNMT, NFIL3, TET2, FRMD8, CD8B2, RGS16, SMIM40, FCF1, NEK2, CPT1A, AHCY, LRRC4C, GNAI2, CYP1A2, PIK3C2A, TSC2, PTX3, TBL1XR1, ANKK1, CDC7, DCAF8, CIMIP2A, MEF2C, PCNA, GLUD1, TNFRSF11A, USP21, PEX1, H3-3B, DDX50, CRH, TNRC6A, GPR176, PIK3R2, DHCR7, MAT1A, ATG7, ADM, CHRM1, ZNF174, LIN28A, AOC1, YES1, EEA1, ZNF410, KIAA1549L, ERG28, CTSL, CALB2, HSPA4, COX11, PKD1L2, DRD5, NECTIN1, RAPGEF3, SACK1G, RPE65, PNPLA3, IGF2, GABRA6, RNF41, SUGP1, SH3KBP1, PPP6R1, RETN, APRT, SDHD, IMPDH2, ZNF211, TNIP1, IL6R, SIAH2, F7, CDC25A, CYP21A2, CTBP2, CACNA1A, GDF15, PTPRT, CDK1, USP38, SACK1C, MYO9A, LEP, POLA1, SETD7, CTXN3, ADD1, NOS2, ALB, SURF4, UBE2B, MAOB, ERN1, SOCS1, LOC128092250, SLC12A3, AK5, SLC10A2, ATOH7, IRX1, VEGFC, SLC2A3, PTPN9, CYP3A5, HCN2, IGFBP1, NPAS2, PIK3CA, CDH18, ARRB2, P2RX7, DAXX, RASEF, MSRB1, SREBF2, CRB2, CALM2, PHLPP1, EIF4EBP1, EMD, NRG1, GCG, VIPR2, RPS6KA1, FAM167A, CDC16, PSMD3, EDN1, CSNK1A1, OPRM1, ENHO, CDC14C, PSMC4, IL1B, MTAP, VARS1, C1orf54, BTRC, PKLR, JUNB, ZNF318, ASMT, RPRD2, USP46, PDIA2, PSMC3, COG4, SLC5A1, MAX, MAP2K7, SLC6A3, SLC6A19, MAGEL2, GSTP1, SEC23IP, NFE2L1, GPD1, INPP5D, PLAT, EXOC1, NPY1R, DDX41, GHRH, C10orf90, NGF, TYR, STAR, TBL3, TOP2A, FOXH1, ANK3, MYO3B, CIART, CSE1L, MAP2K3, NUP98, ZNF75D, MIP, WDR5, NPPC, LSM8, CRP, CCL5, LIN52, GNAO1, KRT17, PPP5C, ADAMTS7, KDM2B, HNRNPK, TNF, IL10, CHRM3, HDAC1, EIF2AK3, ACTL6A, GPBAR1, HTR1A, COPS6, CS, GLDC, PTK2, SNRNP200, PLLP, APOA4, TMEM230, AVPR2, STXBP1, PRKRIP1, MAPK10, KCNJ2, TRPM4, ESR1, TPH1, CTCF, TIMELESS, SMARCD1, SCN5A, SLC9A6, SPSB4, RLN3, MASP2, ELK1, GCH1, ACHE, LRRK2, QDPR, FOXP1, EPHB1, CSNK1E, LGALS4, SUMO1, GSK3A, NFKB1, PLCL1, DUSP19, EIF4G1, ORMDL3, PTP4A2, TFPI, SPR, FXN, SPSB1, MYCN, NOS1, GLMP, FBN1, CEBPE, HLF, NCAM1, CECR2, TGFA, MC4R, CANX, KITLG, DNAH8, SHBG, MCC, RARRES2, TRPV1, MLH3, PDGFB, PTGDS, BTK, HELLS, GFPT2, CDH5, GRN, SERPINF2, CD9, STAT3, ADIPOR1, ASS1, CHGB, EBP, SLC27A1, MTNR1B, PTGFR, FBXO22, RYR1, WDCP, MLEC, CREM, GIP, SERPINA12, ME1, IL11, CCS, OPRL1, TOR2A, PTEN, MTNR1A, PRKG1, INS, BNIP2, BAX, DROSHA, GNG11, P2RX4, GPR50, DBP, KLF10, GHRL, PES1, CHGA, TBXA2R, SLC12A4, KLF15, SCP2, BRF1, CCL2, PCBD1, FGA, LRRC17, SLC2A5, IDS, PTGDR, CACNA1F, SVEP1, A2M, AKAP8, PPP2R1A, GNRHR, CHRM2, APOA1, ARHGAP1, HFE, NOTCH1, EFNA5, PPP4C, GNAI3, PDE4A, EGR3, PTCH1, GUCY2C, SETD2, ADK, RNF185, RASA4, PRKAB2, TNRC6B, ATIC, VRK2, TPT1, GMNN, FDFT1, SELL, PRC1, FKBP11, PGC, HDAC3, SLC26A5, DMXL2, OXTR, CXCL5, DPYD, ATP10A, ATP5F1A, GRIA2, NTS, IRF4, SERPINA3, GAS1, KLHL20, HMOX2, H1-5, PSEN2, TGFB1, ST8SIA2, MT1F, TSC22D3, GABBR1, RBM4B, HSPA5, FAM131C, ZFHX3, CYP7B1, AKAP13, DLK1, PRKCZ, HBA1, RPA2, ADIPOQ, RHO, NR1H3, CHD4, PRKCG, IGF1, FANCE, ANKRD44, PIGK, TWIST1, ITGA2B, KMT2C, MFF, DMAP1, PRNP, FANCL, RNF157, ETAA1, CBLB, SKP1, ZNF662, CCL17, SLC4A7, HNRNPU, GRM8, MC3R, NOX4, TAT, GSTM3, RNASEL, ILRUN, CMKLR1, XPA, PCNX4, COG8, CDC34, HECTD3, CLCNKB, RRAS2, MPPED2, ARNT2, ATR, TCTA, EPX, GHRHR, MAPT, MYLK3, PSMD12, GJE1, RXFP3, MAP1LC3A, SPRY2, SERPINA6, MREG, PAK6, HABP2, NPAS3, ARRB1, PTS, COG1, STX1A, SCG2, CXXC1, TOP3A, PPOX, HSPE1, PSMD8, TLR4, CCDC87, SLC2A1, IL1A, ZIC2, CORT, ABCB1, MRPS30, RND1, TFAP2B, CNR2, HAT1, TRIB1, CA6, IL13, FBXO31, SLC5A7, FBXW7, HTR1B, H2BC12L, AMY1C, MTOR, CCL13, SLC2A6, ADH7, SLC6A1, SAA4, PRDX6, LEMD3, UBA52, DDX21, G6PD, KCNQ4, FBXL15, DHX9, PGRMC1, NPY4R, FABP7, MBD5, NPPB, NMS, CALM1, CD84, PIAS1, VIPR1, TPP2, NR3C2, CEBPB, ENOX2, DDB1, PGA4, MIF, COL18A1, AMOTL2, KCNJ18, KCNH4, CSNK2A1, EXOSC2, HSF1, LEPR, BLNK, GHR, PROK2, HNRNPA1, CTSD, RPSA, PAX8, COL2A1, HIVEP2, SETX, TNFSF11, SPDEF, PPARA, USP28, TYMS, PAH, ING3, WNK1, TGIF1, PPARGC1A, ASCL1, ADAP1, HADHB, SOD1, KL, CLDN4, ZC3H11A, ACP3, RAE1, PPARD, CREB3L1, PER1, MAP9, PGR, MMS19, RYR2, PPY, SACK1B, DSCAM, RGS6, FEN1, OR2W1, SART1, NCOR1, TGFBI, TANGO6, SLC7A3, PRRT1, ATF5, PTPRS, RAI1, CPLX4, CDKN2A, SAG, YWHAE, CCR5, MAPK3, LRRN3, EZH2, RPS6KB1, DUSP4, CRY1, HDX, CSNK2A2, EIF2B2, TPO, KCNH7, LGALS3, MFHAS1, LPAR1, RARG, GAPDH, PRSS8, VAPB, CACNA1H, BHLHE40, APH1A, NISCH, THOC1, SLC8A2, KLHL5, AP4E1, CARTPT, GNRH2, ATF7, TEF, PDC, HS3ST2, MFSD2B, TARS2, CAMK4, ANP32A, CBL, UBR4, PHEX, MTMR6, CTSS, CAVIN2, MFSD2A, CNTN2, GIPR, IFNG, GRM7, CCDC81, NMU, ALG10B, ENG, ITGAV, KDM8, MSRA, UCP2, AFF2, CD248, FBXO9, PPP3CC, ERBB2, FGFR1, CA14, VSX2, MDM2, LIMK1, BMAL1, USP7, ERC2, CIT, KCNQ1, NAMPT, S100G, RBCK1, SLC1A2, CD99, SERPINA7, SAMD11, ADSL, GNB5, RAN, DLX5, PRL, IPO9, GAL, ARF1, CPNE8, SULT1A2, ANP32E, POLR2J, HNF4A, PCNX3, GZMB, SLC32A1, CACNA1D, PVALB, KAT5, CP, ADCY10, TREM2, ORAI2, OR4F16, KDM5A, KIR2DS4, GLYATL1, PRMT5, SORCS1, SYNCRIP, CAND1, AVPR1B, FHL5, CDKN1A, GLI2, LCN1, PRDX2, YWHAZ, MSH6, BSCL2, ADCY9, IAPP, CD40, TAF11, TRH, ATF6, ZNRD2, CDK2, UBE2O, PMCH
Column: peerj-10-13165-s003.xlsx-Sheet1-Gene_Symbol
Caption: SD, 29 differently expressed circadian rhythm-related genes were obtained by overlapping circadian rhythm-related genes (**Supplemental Information 3**)  Gene list of circadian rhythm-related genes obtained from GeneCards  Click here for additional data file

Paper: PMC8944342
